Gene lists read by software from the paper's tables and supplementary files (Rummagene). Names were converted to human gene symbols, whatever the organism studied; row order is not kept.

Genes (333): ALX3 AR ARNT ASCL1 ATF4 BACH2 BATF BATF3 BCL6B BHLHE22 BHLHE40 BHLHE41 CDX1 CEBPA CEBPB CEBPD CEBPG CENPB CLOCK CREB1 CREB3 CREB3L1 CTCF CTCFL CUX1 CUX2 DBP DLX6 DMRT3 DUXA E2F1 E2F2 E2F3 E2F4 E2F6 E2F7 E2F8 EBF1 EGR1 EGR2 EGR3 EGR4 EHF ELF1 ELF3 ELF4 ELF5 ELK1 ELK3 ELK4 EMX1 EMX2 EN2 EOMES ERG ESR1 ESR2 ESRRA ESRRB ETS1 ETV1 ETV2 ETV3 ETV4 ETV5 ETV6 FEV FIGLA FLI1 FOS FOSB FOSL1 FOSL2 FOXB1 FOXF2 FOXG1 FOXH1 FOXK1 FOXK2 FOXO3 FOXO4 FOXO6 FOXP1 FOXP2 FOXP3 GABPA GATA1 GATA3 GATA6 GBX1 GCM1 GCM2 GLI2 GLIS1 GLIS2 GLIS3 GMEB2 GRHL1 GRHL2 HES5 HES7 HESX1 HEY1 HEY2 HIC2 HIF1A HINFP HLF HMBOX1 HNF1A HNF1B HNF4A HNF4G HOXB2 HSF1 HSF2 HSF4 ID4 INSM1 IRF1 IRF2 IRF3 IRF4 IRF5 IRF7 IRF8 JDP2 JUN JUNB JUND KLF13 KLF16 KLF4 KLF5 KLF9 LEF1 LHX2 LHX6 LHX9 MAF MAFF MAFG MAFK MAX MEF2A MEF2C MEF2D MEIS1 MEIS2 MEIS3 MEOX1 MEOX2 MGA MITF MIXL1 MLX MLXIPL MNT MNX1 MSC MSX1 MTF1 MXI1 MYB MYBL1 MYBL2 MYC MYCN MZF1 NEUROD2 NEUROG2 NFATC2 NFATC3 NFE2L2 NFIA NFIC NFIL3 NFIX NFKB1 NFKB2 NFYA NFYB NHLH1 NKX2-8 NKX3-1 NKX6-2 NOTO NR1H2 NR1H4 NR2C2 NR2F1 NR2F2 NR3C1 NR3C2 NR4A1 NR4A2 NRF1 NRL OLIG1 OLIG2 ONECUT1 ONECUT2 ONECUT3 PAX5 PAX7 PBX1 PBX2 PBX3 PITX3 PKNOX1 PKNOX2 PLAG1 POU2F1 POU2F2 POU3F1 POU3F2 POU3F3 POU3F4 POU5F1 POU5F1B POU6F2 PPARA PPARG PRDM1 PROP1 PROX1 PRRX1 RARA RAX2 RBPJ REL RELA RELB REST RFX2 RFX3 RFX4 RFX5 RHOXF1 RORA RORB RORC RREB1 RUNX1 RUNX2 RUNX3 RXRA RXRB RXRG SCRT1 SHOX SMAD2 SMAD3 SMAD4 SNAI2 SOX10 SOX13 SOX15 SOX21 SOX4 SOX8 SOX9 SP1 SP2 SP3 SP4 SP8 SPDEF SPI1 SPIB SPIC SREBF1 SREBF2 SRF STAT1 STAT2 STAT3 TAL1 TBR1 TBX1 TBX15 TBX19 TBX2 TBX20 TBX21 TBX5 TCF3 TCF4 TCF7L1 TCF7L2 TEAD1 TEAD2 TEAD3 TEAD4 TEF TFAP2A TFAP4 TFCP2 TFDP1 TFE3 TFEB TFEC TGIF1 THAP1 TP53 TP63 TP73 TWIST1 USF1 USF2 VAX1 VAX2 VDR VSX1 VSX2 XBP1 YY1 ZBTB18 ZBTB33 ZBTB7A ZBTB7B ZBTB7C ZEB1 ZIC1 ZIC4 ZNF143 ZNF24 ZNF263 ZNF282 ZNF354C ZNF384 ZNF410 ZNF740
Column: pcbi.1010287.s002.xlsx-Sheet1-Data_S2_Hierarchy_height_of_TFs_across_cell_type_GRNs
Caption: random networks (estimated using the KS test of 1000 random networks) (Fig 3A and **S2 Data**)  Hierarchy of TFs across all cell type GRNs.(XLSX)  Click here for additional data file

Genes (1851): AAK1 AAR2 ABAT ABCC8 ABCD2 ABHD2 ABLIM2 ABR ACAD11 ACADSB ACBD6 ACER2 ACKR3 ACOT7 ACSL3 ACSS2 ACTG1 ACTN1 ACTN4 ACTR10 ACTR1A ACVR1 ACVR2A ACYP2 ADAMTS15 ADAMTS16 ADAMTS8 ADARB1 ADCY2 ADCY5 ADCYAP1R1 ADD2 ADNP ADRA2A ADSL AEN AFAP1 AGTPBP1 AHDC1 AHSA1 AJAP1 AK9 AKAP3 AKAP5 AKT2 ALDH3A2 ALKBH8 ALX3 AMD1 AMER2 AMIGO1 AMOTL2 AMPH ANAPC13 ANAPC16 ANGEL1 ANK1 ANK3 ANKH ANKRD10 ANKRD11 ANKRD12 ANKRD28 ANKS1B AP2S1 AP3M2 AP4B1 APBA1 APBA2 APBB2 APBB3 APEH APEX1 AQP4 AR ARHGAP24 ARHGAP29 ARHGEF3 ARID1B ARID3A ARID5B ARK2C ARK2N ARL4A ARL4C ARL4D ARL8B ARMC2 ARNT ARNT2 ARPC1A ARPP21 ARRDC3 ASAH1 ASB6 ASCC1 ASCL1 ASS1 ASTN1 ASTN2 ATF1 ATF4 ATF7IP ATG16L1 ATL1 ATL2 ATOSA ATP1A1 ATP1B1 ATP2B2 ATP2B4 ATP8A1 ATRNL1 ATXN1 ATXN3 AXIN2 B4GALT5 B9D1 BAALC BACH2 BAHCC1 BAIAP2 BASP1 BATF BATF3 BBS10 BCAP29 BCL2L2 BCL2L2-PABPN1 BCL6 BCL6B BCR BET1L BHLHE22 BHLHE40 BHLHE41 BICD1 BIN3 BLOC1S6 BLZF1 BMAL1 BMP6 BOC BOD1 BRD4 BRINP1 BRINP2 BRPF3 BRSK2 BSN BSX BTBD17 BTBD3 C11orf87 C16orf86 C1QL3 C1QTNF2 C1QTNF4 C1R C1orf198 C1orf21 C1orf216 C3orf80 C6orf62 C9orf50 C9orf72 CA10 CACNA1A CACNA1C CACNA1D CACNA1E CACNA2D3 CACNB2 CACNB4 CACNG2 CACNG3 CACNG8 CADPS CALM1 CALM3 CALN1 CAMK1D CAMK1G CAMK2B CAMK2N1 CAMKMT CAMTA1 CAND1 CAP2 CAPZA1 CAPZB CARD6 CARNMT1 CBLN4 CBX3 CBX6 CBY1 CCDC112 CCDC15 CCDC177 CCDC3 CCDC61 CCDC66 CCDC85C CCDC92 CCK CCNB1IP1 CCNI CCNJL CCP110 CCSAP CD276 CD40 CD47 CD59 CDC42EP3 CDC42SE2 CDC50A CDC5L CDC6 CDC73 CDH10 CDH11 CDH12 CDH18 CDK19 CDK5RAP3 CDK8 CDKL1 CDKL3 CDKN1B CDX1 CDYL2 CEBPA CEBPB CEBPD CEBPG CELF1 CELF2 CELF4 CELF5 CEMIP CENPB CENPO CENPT CEP104 CEP63 CFAP58 CFAP99 CHCHD4 CHD2 CHD3 CHL1 CHN1 CHPF CHRAC1 CHRM3 CHRNA1 CHST1 CHST11 CHST15 CHSY3 CIMIP5 CIT CITED2 CLASP1 CLCN2 CLIP1 CLOCK CLP1 CLSTN1 CLTB CLTC CLU CMBL CMIP CMSS1 CNGA4 CNIH3 CNN3 CNOT6 CNR1 CNTN1 CNTNAP5 CNTROB COA6 COG2 COG8 COL26A1 COPS3 COPS7B COPS8 CORIN CORO1A CORO1C CORO2B COTL1 COX7A2L COX8A COXFA4 CPEB2 CPLX2 CPNE4 CPNE5 CPSF2 CPSF3 CREB1 CREB3 CREB3L1 CREG1 CREG2 CRLS1 CRMP1 CRTAC1 CRTC2 CRY2 CRYBG3 CRYGS CSGALNACT2 CSMD1 CSNK1E CSRNP2 CTCF CTCFL CTDSPL CTNNA1 CTNNA2 CTNND1 CTNND2 CTNS CTTN CUL9 CUX1 CUX2 CXXC5 CYB5B CYB5D1 CYB5R2 CYFIP1 CYP39A1 CYTH3 DAAM1 DAB1 DACT1 DACT3 DAND5 DAPK1 DAZAP2 DBF4 DBN1 DBP DCAF11 DCAF16 DCAKD DCC DCLK1 DCLRE1B DCP1A DCP1B DCPH1 DDRGK1 DDX17 DDX20 DDX23 DDX55 DDX60L DENND1C DENND3 DENND4A DENND4C DEPDC1 DEPDC5 DERL2 DFFB DGKG DGKI DGKZ DHRS3 DHX15 DIO1 DIP2C DIRAS2 DIXDC1 DKK3 DLG4 DLGAP1 DLGAP4 DLX1 DLX2 DLX6 DMC1 DMRT3 DMXL1 DNAAF10 DNAAF11 DNAH14 DNAH2 DNAJC21 DNAJC27 DOCK4 DPF1 DPP10 DPP9 DPY19L1 DPYSL2 DPYSL3 DPYSL5 DRD1 DSCAML1 DSCC1 DSTYK DTNA DUSP10 DUSP16 DUSP23 DUSP4 DUSP6 DUSP7 DUSP8 DUXA DVL2 DYRK1A DYRK2 DZIP1 E2F1 E2F2 E2F3 E2F4 E2F6 E2F7 E2F8 EBF1 ECE1 EDEM2 EEF1B2 EEF2 EFCAB11 EFCAB6 EFR3B EGFR EGR1 EGR2 EGR3 EGR4 EHF EHHADH EI24 EIF1B EIF2B1 EIF4E1B ELAVL2 ELF1 ELF3 ELF4 ELF5 ELK1 ELK3 ELK4 ELMO1 EMC3 EMC6 EML4 EML6 EMX1 EMX2 ENC1 ENDOV ENKD1 ENOX1 EPB41L3 EPHA4 EPHB6 ERAP2 ERC2 ERCC1 ERCC4 ERG ERLIN2 ESAM ESR1 ESR2 ESRRA ESRRB ETF1 ETS1 ETS2 ETV1 ETV2 ETV3 ETV4 ETV5 ETV6 EXOC4 EXT1 EXTL1 EXTL3 FAAP20 FAHD1 FAM110B FAM110C FAM13A FAM171A1 FAM184B FAM221B FAM227A FAM47E FAM89A FAM8A1 FAP FARP1 FASTKD2 FBXO11 FBXO16 FBXO34 FBXO4 FBXO7 FBXW7 FEM1A FEM1C FER FES FEV FEZ1 FGF12 FGGY FGL1 FHIP1B FICD FIG4 FIGLA FJX1 FLI1 FLRT3 FMN2 FMNL2 FNTA FOS FOSB FOSL1 FOSL2 FOXB1 FOXF2 FOXG1 FOXH1 FOXJ3 FOXK1 FOXK2 FOXO3 FOXO4 FOXO6 FOXP1 FOXP2 FOXP3 FRA10AC1 FRAS1 FRMD4A FRYL FSCN1 FSIP1 FUBP3 FURIN FUT8 FYRD1 FZD3 G6PC3 GAB2 GABARAP GABBR2 GABPA GABRA1 GABRA2 GABRA4 GABRA5 GABRB1 GABRB2 GABRB3 GABRD GABRG2 GABRG3 GALNT10 GALNT12 GALNT14 GALNT18 GARNL3 GAS1 GAS7 GATA1 GATA3 GATA6 GBA2 GBX1 GCM1 GCM2 GCNT1 GDAP1 GDE1 GFOD1 GFPT2 GGCT GGT7 GLB1L3 GLCCI1 GLI2 GLIS1 GLIS2 GLIS3 GLRX GLRX2 GLRX5 GLUL GMEB2 GNAI1 GNAL GNAO1 GNB1L GNB5 GNG5 GNG7 GOLGA1 GOLGA5 GOLPH3 GOLT1A GOT2 GPC1 GPM6A GPR158 GPR19 GPR3 GPR61 GPRC5B GRAMD1B GRAP2 GRB2 GRHL1 GRHL2 GRIA1 GRIA2 GRIK3 GRIN2A GRIN2B GRM1 GRM5 GSE1 GSG1L GTF2F1 GTF2F2 GTF2H3 GTF2IRD1 GTPBP2 GUSB HAGH HAPSTR1 HAT1 HCN1 HDAC4 HDAC5 HDAC9 HDDC3 HECTD4 HECW1 HES5 HES7 HESX1 HEXB HEY1 HEY2 HIC2 HIF1A HINFP HINT1 HIVEP1 HIVEP2 HIVEP3 HLF HMBOX1 HMGB1 HMGCS1 HMGXB3 HNF1A HNF1B HNF4A HNF4G HNRNPA2B1 HOMEZ HOPX HORMAD2 HPS4 HRH1 HRH2 HS3ST1 HS6ST1 HSF1 HSF2 HSF4 HSPA4 HSPA8 HSPA9 HSPB8 HTR1A HTR2A HTR3B HTR6 HUNK ICAM4 ICAM5 ID2 ID4 IER5 IER5L IFI6 IFNAR1 IFNAR2 IFNGR2 IFRD1 IFT22 IFT27 IFT57 IGF1R IGSF21 IGSF8 IGSF9B IKZF5 IL10RA ILDR2 INHBC INHBE INPP4A INSM1 INSR INTS10 IPO5 IRF1 IRF2 IRF2BP1 IRF3 IRF4 IRF5 IRF7 IRF8 IRS1 IRS2 ISLR2 ITFG1 ITGB1BP1 ITM2B ITPA ITPK1 JADE1 JADE2 JAKMIP1 JARID2 JDP2 JKAMP JOSD1 JPH3 JUN JUNB JUND KALRN KAT5 KAT6B KBTBD11 KBTBD4 KCNA1 KCNA2 KCNA3 KCNAB3 KCNB1 KCNB2 KCNC1 KCNC2 KCND3 KCNG1 KCNH1 KCNIP1 KCNIP4 KCNJ11 KCNJ2 KCNJ4 KCNJ6 KCNK1 KCNK9 KCNMA1 KCNMB4 KCNQ3 KCNQ5 KCTD1 KCTD12 KCTD16 KCTD2 KCTD8 KDM2B KDM5B KDM6B KHDRBS3 KIAA0319L KIAA1614 KIF21A KIF21B KIF26A KIF26B KIF3C KIRREL3 KLF10 KLF13 KLF16 KLF3 KLF5 KLF6 KLF7 KLF9 KLHL36 KLHL5 KLLN L3HYPDH LAMTOR3 LARP1 LAT2 LATS1 LBH LCORL LDB2 LDHA LDLRAD4 LEF1 LENG8 LETM2 LGI1 LGMN LHX2 LHX6 LHX9 LIMCH1 LINGO2 LIPG LIPT2 LMBR1L LMBRD2 LMO3 LMO4 LMO7 LMX1A LMX1B LPIN3 LRCH1 LRFN2 LRRC7 LRRFIP2 LRRK2 LRRN1 LRRN2 LRRN3 LRRTM1 LRRTM2 LRRTM3 LSAMP LSM12 LTV1 LUZP1 LYRM7 MAD1L1 MAD2L1BP MAEL MAF MAFF MAFG MAFK MAGI2 MAL2 MAML3 MAN1A1 MAN1C1 MAN2A1 MAN2A2 MAP1A MAP1B MAP3K4 MAP3K9 MAP4K3 MAP4K5 MAP6 MAP7 MAP7D1 MAPK13 MAPK14 MAPK4 MAPK6 MAPK7 MARK3 MAX MB21D2 MBNL2 MBOAT7 MCFD2 MCM2 MCM3 MDH1B MDM4 MED10 MED13L MED18 MED19 MED28 MED31 MEF2A MEF2C MEF2D MEGF11 MEI1 MEIS1 MEIS2 MEIS3 MEOX1 MEOX2 METAP1D METTL2B MEX3B MGA MGAT4A MGLL MICAL2 MIER2 MIS12 MITF MIXL1 MKKS MKLN1 MKX MLLT3 MLX MLXIPL MMP16 MMP17 MNT MNX1 MOAP1 MOB1A MOB3B MPHOSPH9 MPPED1 MRFAP1L1 MRPL23 MRPL32 MRPL37 MRPL47 MRPS18A MRPS23 MRPS27 MRPS33 MSC MSI2 MSMP MSRA MST1 MSX1 MTCL1 MTF1 MTFR1L MTHFD1 MTMR12 MTMR4 MTRFR MTSS1 MTURN MUL1 MXD4 MXI1 MYB MYBL1 MYBL2 MYC MYCN MYH10 MYH9 MYL12A MYL5 MYLIP MYO1E MYO3B MYO5A MYO7A MYOCD MYOT MYRIP MYT1L MZF1 N4BP2 NAA30 NAA38 NAB1 NACC1 NAGPA NAV1 NAV2 NBEA NBL1 NCAM1 NCAPG NCDN NCK2 NCKAP5 NCOA2 NCOR2 NDFIP2 NDUFB1 NDUFB5 NDUFS1 NDUFS3 NEBL NECAB1 NECAB2 NECAB3 NEDD4L NEGR1 NELL1 NELL2 NETO2 NEUROD2 NEUROD6 NEUROG2 NFASC NFATC2 NFATC3 NFE2L2 NFIA NFIB NFIC NFIL3 NFIX NFKB1 NFKB2 NFKBIE NFYA NFYB NGEF NHLH1 NIM1K NIN NIP7 NKAIN1 NKAIN2 NKX3-1 NKX6-2 NME7 NMNAT2 NNMT NOL4 NOL7 NOS1AP NOTO NPAS2 NPAS3 NPL NPPC NPTN NPTX1 NPY NQO1 NR1H2 NR1H4 NR2C2 NR2F1 NR2F2 NR3C1 NR3C2 NR4A1 NR4A2 NR6A1 NRCAM NREP NRF1 NRG1 NRG3 NRGN NRL NRN1 NRP1 NRXN1 NRXN3 NSD1 NSUN2 NTM NTMT1 NTRK2 NTRK3 NUAK1 NUCKS1 NUDCD3 NUDT4 NUP133 NUP153 NUTF2 NWD2 NXN NXPH1 OAT OLFM1 OLFM2 OLIG1 OLIG2 ONECUT1 ONECUT2 ONECUT3 OPCML OPTN ORC6 OSBPL3 OSBPL6 OSBPL8 OSGEP OTUB1 OTULIN OTX1 PACS1 PACSIN1 PAFAH1B2 PAFAH2 PAK1 PALLD PANK2 PARM1 PARP2 PARVA PATZ1 PAX3 PAX5 PAX7 PBX1 PBX2 PBX3 PCDH7 PCDH8 PCDH9 PCSK2 PDE1A PDE2A PDE4D PDE6D PDIA6 PDS5B PDZD2 PDZD9 PDZRN3 PDZRN4 PEBP1 PEBP4 PELI1 PEX5L PFN2 PGBD5 PGD PGLS PGLYRP1 PHACTR1 PHACTR3 PHF12 PHF14 PHF21A PHF23 PHKB PHYH PHYHIP PIEZO2 PIGG PIK3C2B PIK3IP1 PIK3R1 PISD PITPNC1 PITPNM2 PITPNM3 PITX3 PKIA PKIG PKNOX1 PKNOX2 PLA2G4C PLAG1 PLCB1 PLEKHA5 PLEKHA6 PLEKHG1 PLK1 PLK2 PLPP6 PLXDC1 PLXNA1 PLXNA2 PLXNA4 PNMA2 PNO1 PNP POC1B PODXL2 POLN POLR3D POPDC3 POU2F1 POU2F2 POU3F1 POU3F2 POU3F3 POU3F4 POU5F1 POU5F1B POU6F1 POU6F2 PPARA PPARG PPARGC1B PPCS PPDPF PPFIA2 PPID PPIH PPM1B PPM1E PPP1R12A PPP1R12C PPP1R13B PPP1R16B PPP1R26 PPP1R3E PPP1R9B PPP2R2A PPP2R2B PPP2R2C PPP4R3A PPP5C PPP6C PPP6R1 PRDM1 PRDM2 PRELID3A PRELP PREP PREPL PRICKLE2 PRKACB PRKAG2 PRKAR1A PRKAR1B PRKAR2B PRKCB PRKCE PRMT8 PROP1 PROX1 PRP4K PRPF19 PRPH2 PRR14L PRRX1 PSIP1 PSMB2 PSMC3 PSMD12 PSMD6 PSME4 PSMG2 PSMG4 PTCD2 PTCH1 PTEN PTGR3 PTGS2 PTK2 PTK2B PTP4A2 PTPN1 PTPN21 PTPRD PTPRG PTPRK PTPRS PTRHD1 PUM3 R3HDM2 RAB12 RAB35 RAB3C RAB6B RABGAP1L RAD51AP2 RAN RAP2A RAPGEF1 RAPGEF5 RARA RARB RASA2 RASGEF1A RASGRF2 RASL11B RASSF1 RAX2 RBFOX1 RBKS RBM15 RBM24 RBM26 RBM39 RBM5 RBPJ RBX1 RCBTB2 RCOR3 RCSD1 REEP5 REL RELA RELB REN REPS1 REST RFC2 RFK RFTN1 RFX2 RFX3 RFX4 RFX5 RGP1 RGS12 RGS4 RGS6 RGS7 RGS7BP RHOBTB2 RHOBTB3 RHOU RHOXF1 RIC8A RILPL1 RILPL2 RIMBP2 RIMOC1 RMND1 RNASEH2C RNASEL RND1 RNF123 RNF150 RNF19A RNF207 RNF216 RNF4 RNF44 RNPEP ROBO3 ROCK2 ROPN1L RORA RORB RORC RPAP3 RPF1 RPH3A RPL22 RPL29 RPL31 RPL37 RPL38 RPRM RPRML RPS14 RPS6KA5 RPTOR RREB1 RRM2 RRM2B RSBN1 RSBN1L RSPH9 RSPO2 RSRP1 RSU1 RTF1 RTN4RL1 RTN4RL2 RUNX1 RUNX1T1 RUNX2 RUNX3 RXRA RXRB RXRG S1PR3 SACM1L SAFB SAFB2 SAMD12 SAMD4A SATB2 SAXO2 SBNO1 SC5D SCAF8 SCAI SCARA3 SCARB1 SCARB2 SCD5 SCN8A SCRT1 SDCBP2 SDHC SDK2 SEC14L1 SEC14L2 SEC14L5 SEC61A1 SEC61G SENP2 SERINC3 SERP2 SESN3 SETBP1 SETD5 SEZ6 SEZ6L SFXN1 SFXN5 SGTA SH2B3 SH2D5 SH3BP5 SH3GL2 SH3RF3 SHC3 SHISA9 SHOX SIAH2 SIK2 SIK3 SIRT5 SKI SKOR2 SKP2 SLA SLAIN2 SLC12A2 SLC12A5 SLC16A11 SLC17A7 SLC22A23 SLC24A2 SLC25A12 SLC25A27 SLC25A38 SLC25A40 SLC25A44 SLC26A8 SLC30A4 SLC35A4 SLC35C1 SLC35F3 SLC38A10 SLC38A7 SLC39A1 SLC39A10 SLC43A1 SLC4A10 SLC4A3 SLC4A8 SLC7A8 SLC8A3 SLC9A8 SLCO3A1 SLIT1 SLIT2 SLIT3 SLITRK1 SLX4IP SMAD2 SMAD3 SMAD4 SMAD7 SMARCA2 SMARCC1 SMG7 SMPD3 SMUG1 SNAI2 SNAP25 SNCB SND1 SNRNP35 SNRNP40 SNRPG SNTB2 SNX10 SNX3 SNX7 SOCS4 SORBS1 SORBS2 SORCS2 SORL1 SOX10 SOX13 SOX15 SOX4 SOX8 SOX9 SP1 SP2 SP3 SP4 SP8 SPATA6L SPATS2L SPDEF SPEF2 SPESP1 SPI1 SPIB SPIC SPINK9 SPIRE1 SPOCK1 SPOCK2 SPPL2A SPRED1 SPRED2 SPRY2 SPTAN1 SPTB SPTBN1 SPTY2D1 SQLE SRA1 SRBD1 SRCIN1 SRD5A1 SREBF1 SREBF2 SRF SRGAP1 SRGAP3 SRP72 SRPK1 SRRD SRRM4 SRSF3 SRSF5 SS18L2 SSBP2 SSBP3 SSH1 SSH2 SST SSX2IP ST3GAL1 ST3GAL4 ST6GALNAC5 ST7L ST8SIA2 STAMBP STARD4 STAT1 STAT2 STAT3 STIM1 STK35 STMN1 STMN4 STT3A STX6 STXBP1 STXBP6 SUB1 SUDS3 SUFU SULF2 SULT4A1 SUSD6 SV2B SYBU SYN3 SYNDIG1 SYNJ1 SYNPO SYT1 SYT13 SYT14 SYT5 TACC1 TAF1B TAF5L TAL1 TAMM41 TAOK3 TAX1BP3 TBC1D14 TBC1D7 TBCCD1 TBL1XR1 TBR1 TBX1 TBX15 TBX19 TBX2 TBX20 TBX21 TBX5 TCF3 TCF4 TCF7L1 TCF7L2 TCHP TDP1 TEAD1 TEAD2 TEAD3 TEAD4 TEF TENM2 TENM4 TERF2 TFAP2E TFAP4 TFCP2 TFDP1 TFE3 TFEB TFEC TFIP11 TGIF1 THAP1 THAP11 THOP1 THPO THRB THTPA THUMPD3 TIAM1 TIAM2 TIGD6 TIMCC TIMM10 TIMM22 TIPE1 TIPRL TLE3 TLN2 TM9SF3 TMCC1 TMED2 TMEM108 TMEM109 TMEM115 TMEM132A TMEM132D TMEM132E TMEM144 TMEM14A TMEM150C TMEM151B TMEM158 TMEM178A TMEM178B TMEM184B TMEM184C TMEM198 TMEM200C TMEM218 TMEM33 TMEM43 TMEM50A TMEM64 TMEM88 TMEM8B TMOD1 TNFAIP8 TNPO1 TNR TNRC18 TNRC6B TOB2 TOLLIP TOMM40L TP53 TP53BP1 TP53I11 TP63 TP73 TPRA1 TPST1 TPST2 TRAPPC1 TRAPPC12 TRAPPC3 TRAPPC6B TRAPPC9 TRIB2 TRIB3 TRIM2 TRIM24 TRIM41 TRIM44 TRIM45 TRIM67 TRIM8 TRIM9 TRIO TRMT1 TRPC4 TRPM7 TSC22D1 TSEN34 TSG101 TSHZ1 TSHZ3 TSPAN13 TSPAN14 TSPAN9 TTC14 TTC5 TTC7A TTLL11 TTPAL TTYH2 TUB TUBA1A TUBB2A TUBB2B TWIST1 UBA5 UBASH3B UBC UBE2B UBE2D2 UBE2H UBE2L6 UBE2QL1 UBR4 UBR5 UBXN6 UCHL1 UCHL5 UGDH UNC45A UNC5A UNC5D UQCR10 URB2 USF1 USF2 USP13 USP28 USP47 USPL1 VAC14 VAPA VAV2 VAX2 VDR VEGFA VIPAS39 VIPR1 VLDLR VPS13D VPS35 VPS4A VPS54 VSIG2 VSNL1 VSX1 VSX2 WASF3 WDHD1 WDR11 WDR47 WIPI1 WNT5A WSCD1 WWC1 WWOX XBP1 XKR4 YARS2 YBX1 YEATS2 YIPF1 YPEL4 YTHDC2 YWHAB YWHAH YWHAZ YY1 ZBED8 ZBTB1 ZBTB16 ZBTB18 ZBTB24 ZBTB25 ZBTB33 ZBTB35 ZBTB7A ZBTB7B ZBTB7C ZC2HC1A ZC3H14 ZC3H8 ZCCHC14 ZCCHC17 ZCCHC9 ZDHHC14 ZDHHC22 ZDHHC5 ZEB1 ZEB2 ZFP36L1 ZFP62 ZFPM2 ZFR ZFYVE28 ZHX3 ZIC1 ZMAT4 ZMAT5 ZMIZ1 ZMIZ2 ZMYM4 ZMYND12 ZMYND8 ZNF121 ZNF143 ZNF184 ZNF217 ZNF24 ZNF263 ZNF277 ZNF282 ZNF318 ZNF354C ZNF384 ZNF385B ZNF391 ZNF410 ZNF496 ZNF561 ZNF572 ZNF703 ZNF706 ZNF721 ZNF740 ZNF782 ZNRF2 ZSCAN20
Column: pcbi.1010287.s008.xlsx-Ex-Data_S8_Predicited_probabilities_of_AD_gene_classifiers
Caption: based on their predicted probabilities of being associated with AD can be found in **S8 Data**  Predicted probabilities of network-based AD gene classifiers.(XLSX)  Click here for additional data file

Genes (1961): AAGAB AAK1 AAR2 ABAT ABCC8 ABCD2 ABHD13 ABHD5 ABI1 ABLIM1 ABLIM2 ABR ABTB2 ACADSB ACOT7 ACSL3 ACTB ACTG1 ACTN1 ACTR10 ACTR1A ACTR8 ACVR2A ADAMTS15 ADARB1 ADAT2 ADCY2 ADCY5 ADCY9 ADGRB3 ADGRF3 ADNP ADO ADRA1D ADRA2A ADRB1 ADSL AFAP1 AFAP1L2 AGPAT3 AGPAT4 AGTPBP1 AHCY AHDC1 AHSA1 AIMP2 AJAP1 AK9 AKAP3 AKAP5 AKIP1 AKR1E2 AKT2 ALDH1B1 ALDH3A2 ALKBH8 AMD1 AMER2 AMIGO1 AMPH AMZ2 ANAPC16 ANGEL1 ANGEL2 ANK3 ANKRD10 ANKRD11 ANKRD12 ANKRD28 ANKRD31 ANKS1A ANKS1B ANO3 ANP32A AP2S1 AP3M2 AP4B1 APBA1 APBA2 APBB2 APBB3 APP AR ARF6 ARHGAP20 ARHGAP21 ARHGEF2 ARHGEF3 ARID1B ARID2 ARID3A ARID5B ARK2C ARK2N ARL14EP ARL4A ARL4C ARL4D ARL8B ARNT ARNT2 ARPC1A ARPC5 ARPP19 ARSG ARSI ARSJ ASAH1 ASAP2 ASB7 ASCL1 ASIC2 ASS1 ASTN1 ASTN2 ASXL3 ATF4 ATF7IP ATG16L1 ATL1 ATOSA ATP1A1 ATP1B1 ATP2B2 ATP2C2 ATP8A1 ATP8A2 ATPAF2 ATRNL1 ATXN1 ATXN3 ATXN7L1 AUP1 AXIN2 B4GALT5 B9D1 BAALC BACE2 BACH2 BAHCC1 BAIAP2 BASP1 BATF3 BBC3 BBS10 BBS2 BCAP29 BCL11A BCL2L2 BCL2L2-PABPN1 BCR BET1L BHLHE22 BHLHE40 BHLHE41 BICD1 BIN3 BLCAP BLZF1 BMAL1 BMP6 BOC BRD4 BRINP1 BRINP2 BRPF3 BRSK2 BSN BTBD10 BTBD17 C11orf87 C16orf86 C1QL3 C1QTNF4 C1orf198 C1orf21 C1orf50 C1orf94 C2CD2L C2orf68 C3orf70 C6orf62 C7orf25 C9orf50 C9orf72 CA10 CA2 CACNA1A CACNA1C CACNA1D CACNA1E CACNA2D3 CACNB1 CACNB2 CACNB4 CACNG2 CACNG3 CACNG6 CACNG8 CADM1 CADM2 CADM3 CADM4 CADPS CADPS2 CALM1 CALN1 CAMK1D CAMK1G CAMK2A CAMK2B CAMK2N1 CAMK4 CAMKMT CAMTA1 CAND1 CAP2 CAPZB CASP7 CASP9 CBLL1 CBX3 CBX4 CBX5 CBX6 CBY1 CCDC148 CCDC178 CCDC25 CCDC3 CCDC6 CCDC61 CCDC66 CCDC85A CCDC85C CCDC88A CCDC90B CCDC92 CCNY CCSAP CCT4 CCT5 CD276 CD47 CD59 CDC42EP3 CDC50A CDC5L CDC6 CDC73 CDH10 CDH11 CDH13 CDH18 CDH22 CDHR3 CDK19 CDK5R2 CDK5RAP3 CDK6 CDK8 CDKL1 CDKN2D CDS2 CEBPA CEBPB CEBPD CEBPG CELF1 CELF2 CELF4 CELF5 CEMIP CENPB CENPO CENPP CENPT CEP104 CEP135 CEP290 CERS6 CFAP276 CFAP36 CFAP43 CFAP44 CFAP58 CFAP73 CFAP99 CHCHD4 CHD3 CHL1 CHN1 CHRAC1 CHRM1 CHRM3 CHRNA2 CHST1 CHST11 CHST15 CHST2 CHSY3 CHTF8 CIMIP5 CIT CITED2 CIZ1 CLCN2 CLIP1 CLK3 CLMN CLOCK CLP1 CLSTN1 CLSTN3 CLTB CLTC CLU CMBL CMIP CMSS1 CNIH3 CNOT2 CNOT6 CNR1 CNTN1 CNTNAP5 CNTROB COA6 COG5 COG8 COL26A1 COPS3 COPS7B COPS8 COQ6 CORIN CORO1C CORO2B COTL1 COX11 COX7A2L COXFA4 CPEB2 CPLX2 CPNE5 CPPED1 CPSF2 CPSF3 CREB1 CREB3 CREB3L1 CREBBP CREG1 CREG2 CREM CRLS1 CRMP1 CRTAC1 CRY2 CRYBG3 CRYGS CRYM CSMD1 CSMD2 CSNK1E CSTPP1 CTCF CTCFL CTDSPL CTNNA1 CTNNA2 CTNND1 CTNND2 CTTN CUL2 CUL9 CUX1 CUX2 CWC22 CXXC5 CYB5B CYB5D1 CYP46A1 CYTH3 DAAM1 DAB1 DACT1 DAPK1 DBF4 DBP DCAF11 DCAF16 DCAKD DCLK1 DCLRE1A DCLRE1B DCP1A DCP1B DCP2 DCTN6 DDRGK1 DDX17 DDX23 DDX50 DDX54 DDX55 DENND1C DENND4A DEPDC5 DFFB DGCR6L DGKG DGKI DHRS3 DHX15 DIO1 DIP2B DIP2C DISP1 DIXDC1 DKK3 DLG2 DLG4 DLGAP1 DLGAP3 DLGAP4 DLX1 DLX6 DNAAF10 DNAH2 DNAJC16 DNAJC27 DNM1 DNMT3A DOCK3 DOCK4 DOCK9 DOK5 DONSON DPAGT1 DPF3 DPH1 DPP9 DPY19L1 DPYSL2 DPYSL3 DPYSL5 DRD1 DSCAML1 DSCC1 DTX1 DUS4L DUSP1 DUSP10 DUSP16 DUSP23 DUSP6 DUSP7 DUSP8 DUXA DVL2 DYNC1H1 DYNC1LI1 DYRK1A DYRK2 E2F1 E2F3 E2F4 E2F6 E2F7 EAF1 EBF1 ECE1 EDIL3 EEF2 EEIG1 EFCAB11 EFCAB6 EFHD2 EFR3B EGFR EGR1 EGR2 EGR3 EGR4 EHD2 EI24 EID1 EIF1B EIF2AK1 EIF2B1 EIF3I EIF4E1B ELAC2 ELAVL2 ELF1 ELF4 ELK1 ELK3 ELK4 ELMO1 ELMO2 ELOVL1 ELP6 EMC3 EML4 EML6 EMX1 EMX2 ENC1 ENDOV ENKD1 ENKUR ENOX1 EPB41L1 EPB41L3 EPC1 EPHA4 EPHB6 EPHX2 ERAP2 ERC2 ERCC1 ERCC4 ERG ERLIN1 ERMAP ESAM ESCO2 ESR1 ESR2 ESRRA ESRRB ETF1 ETS1 ETS2 ETV1 ETV2 ETV3 ETV4 ETV5 ETV6 EXT1 EXTL1 EXTL3 FAAP20 FABP3 FAHD1 FAM110C FAM117A FAM124A FAM131B FAM133B FAM161A FAM161B FAM171A1 FAM184A FAM184B FAM20B FAM221B FAM227A FAM89A FAM8A1 FAP FARP1 FARS2 FAT1 FBXL18 FBXO11 FBXO16 FBXW7 FEM1A FEM1B FER FEZ1 FGF12 FGF14 FGL1 FHIP2A FHOD3 FIG4 FJX1 FLI1 FLRT3 FMN1 FOS FOSB FOSL1 FOSL2 FOXB1 FOXG1 FOXJ3 FOXK1 FOXK2 FOXO3 FOXO4 FOXO6 FOXP1 FOXP2 FRMD4A FRS3 FRY FRYL FSCN1 FSIP1 FSTL5 FUBP3 FUT8 FYRD1 FZD3 FZD5 G6PC3 GAB2 GABARAP GABBR2 GABPA GABRA1 GABRA2 GABRA4 GABRA5 GABRB1 GABRB2 GABRB3 GABRD GABRG2 GABRG3 GAD1 GALNT10 GALNT12 GALNT18 GARNL3 GAS1 GAS7 GATA3 GBA2 GCM2 GEMIN6 GFOD1 GFPT2 GGCT GJD2 GLCCI1 GLI2 GLIS1 GLIS2 GLIS3 GLRX GLRX2 GLRX5 GLUL GLYR1 GMEB2 GNAI2 GNAL GNAO1 GNAQ GNB1L GNB4 GNB5 GNG5 GNG7 GNPDA1 GOLGA5 GOLPH3 GOLT1A GPALPP1 GPC1 GPC6 GPM6A GPR153 GPR158 GPR19 GPR22 GPR3 GPR37 GPR61 GPR63 GPRC5B GRAMD1B GRAP2 GREM1 GRHL1 GRHL2 GRIA1 GRIA2 GRIK3 GRIK4 GRIN2A GRIN2B GRM1 GRM7 GSG1L GTF2A1 GTF2F2 GTF2H3 GTPBP2 GUCY1A2 GUSB HACD2 HAGH HAPSTR1 HCN1 HDAC4 HDAC5 HDAC9 HECTD4 HECW1 HES5 HES7 HESX1 HEXB HEY1 HEY2 HIC1 HIC2 HIF1A HINFP HIVEP1 HIVEP2 HIVEP3 HLF HMBOX1 HMGN3 HNF1A HNF1B HNF4A HNF4G HNRNPA0 HNRNPA1 HNRNPA2B1 HOMER1 HOMEZ HORMAD2 HPS4 HRH1 HRH2 HS2ST1 HS3ST1 HS6ST1 HS6ST3 HSF1 HSF2 HSF4 HSP90AA1 HSPA4 HSPA8 HSPA9 HTR2A HTR3B HTR7 HTRA2 HUNK ICAM5 ID2 ID4 IDH3B IER5L IFI6 IFNAR1 IFNAR2 IFNGR2 IFRD1 IFT22 IFT27 IFT57 IGF1R IGFBP3 IGFBP5 IGSF11 IGSF21 IGSF8 IGSF9B IKZF5 ILDR2 ILK INHBA INHBC INHBE INSIG1 INSM1 INSR IPO5 IQCH IQCK IRF1 IRF2 IRF2BP1 IRF2BP2 IRF2BPL IRF3 IRF5 IRF7 IRS1 ITGB1BP1 ITGB8 ITM2B ITPA ITPK1 ITPR1 JADE2 JAKMIP1 JAKMIP2 JARID2 JDP2 JMY JOSD1 JPH3 JUN JUNB JUND KALRN KAT5 KAT6B KAT7 KAZN KBTBD4 KCNA1 KCNAB1 KCNAB3 KCNB1 KCNB2 KCNC1 KCNC2 KCND2 KCND3 KCNF1 KCNG1 KCNH1 KCNIP2 KCNIP4 KCNJ11 KCNJ2 KCNK1 KCNK15 KCNK3 KCNK9 KCNMA1 KCNMB4 KCNQ3 KCNQ5 KCNV1 KCTD1 KCTD12 KCTD2 KDM4A KDM6B KHDC1 KHDRBS2 KIAA0319L KIAA1191 KIF17 KIF21A KIF21B KIF26A KIF26B KIF3C KIRREL3 KITLG KLF10 KLF13 KLF16 KLF3 KLF5 KLF6 KLF7 KLF9 KLHDC8B KLHL29 KLHL3 KLHL36 KLHL5 KLHL7 KLLN KMT2D KNOP1 KNTC1 KPNA4 KRI1 LACTB LAMTOR5 LARP1 LARS2 LASP1 LCORL LDB2 LDHA LDLRAD4 LDLRAP1 LEF1 LEKR1 LEMD2 LENG8 LEPROTL1 LETM2 LGI1 LGMN LHX2 LHX6 LIG4 LIMCH1 LINGO1 LINGO2 LINS1 LMBR1L LMBRD1 LMO3 LMO4 LMO7 LMTK2 LMX1B LNX1 LRFN2 LRRC4 LRRC4C LRRC7 LRRC75A LRRN1 LRRTM1 LRRTM2 LRRTM4 LRTM2 LSAMP LSM11 LSM12 LSM8 LSMEM2 LY6E LYRM4 LYSMD2 LZTS2 MAD1L1 MAD2L1BP MAEL MAF MAFF MAFG MAFK MAGI3 MAL2 MAML3 MAN1A1 MAN1C1 MAN2A1 MANF MAP1A MAP1B MAP2 MAP2K1 MAP3K12 MAP3K4 MAP3K7 MAP3K9 MAP4K3 MAP4K5 MAP7 MAPK13 MAPK14 MAPK6 MAPK7 MAPKAPK3 MARK3 MAST4 MAU2 MAX MBNL2 MBOAT7 MCAM MCFD2 MCM8 MCTP1 MDGA1 MDN1 ME3 MED13L MED28 MED31 MED8 MED9 MEF2A MEF2C MEF2D MEGF11 MEI1 MEIS1 MEIS2 MEIS3 MEOX1 MEOX2 METAP1D METTL21A METTL2B METTL6 MEX3B MGA MGAT4A MGLL MGST2 MICAL1 MICAL2 MIPEP MIS18A MITF MKKS MKLN1 MLLT3 MLX MLXIPL MMD MMP17 MN1 MNT MOAP1 MOB1A MOB3B MOBP MPHOSPH9 MPPED1 MRFAP1L1 MRPL14 MRPL23 MRPL32 MRPL37 MRPS18A MRPS23 MRPS27 MRPS28 MRPS33 MSI2 MSMO1 MSRA MSX1 MTCL1 MTF1 MTHFD1 MTMR12 MTMR7 MTRFR MUL1 MXD1 MXD4 MXI1 MYB MYBL1 MYBL2 MYC MYCN MYH10 MYH9 MYL12A MYL5 MYLIP MYO1E MYO5A MYOCD MYOT MYRIP MYT1L MZF1 N4BP2 NAA15 NAA20 NAA30 NAA38 NAB1 NACC1 NAGPA NAIF1 NALF1 NAV1 NAV2 NBEA NBL1 NCALD NCAM1 NCAPG NCDN NCK2 NCOA7 NCOR2 NDRG1 NDST1 NDUFB1 NDUFB9 NDUFC1 NDUFS3 NECAB2 NECAB3 NEGR1 NELL2 NETO1 NETO2 NEURL1B NEUROD2 NFASC NFATC2 NFATC3 NFE2L2 NFIA NFIC NFIL3 NFIX NFKB1 NFKBIE NFYA NFYB NGEF NHLH1 NHLRC2 NIN NIP7 NKAIN1 NKAIN2 NKX2-8 NKX3-1 NKX6-2 NLGN2 NME7 NMNAT2 NMT2 NNMT NOL11 NOL4 NOL8 NOP16 NOP56 NOS1AP NPAS2 NPAS4 NPL NPPC NPTN NPTX1 NPTX2 NQO1 NR1H2 NR1H4 NR2C2 NR2F1 NR2F2 NR3C1 NR3C2 NR4A1 NR4A2 NRCAM NREP NRF1 NRG1 NRG3 NRGN NRIP1 NRL NRN1 NRP1 NRXN1 NSUN2 NTM NTPCR NTRK2 NTRK3 NUAK1 NUBP1 NUDCD3 NUDT21 NUDT3 NUDT4 NUFIP1 NUGGC NUMB NUP133 NUP153 NUTF2 NWD2 NXN NXPH3 NYAP1 OAT OCIAD1 OGDH OGFOD1 OLFM1 OLFM2 OLIG1 OLIG2 ONECUT2 OPCML OPTN ORC2 ORC6 OSBP2 OSBPL6 OSBPL8 OTUB1 OTUD3 OTULIN P3H1 PABPC1 PACSIN1 PARP11 PARVA PAX5 PAX7 PBX1 PBX2 PBX3 PCBP1 PCBP2 PCDH1 PCDH12 PCDH7 PCNA PCP4L1 PCSK2 PDCD10 PDCL PDCL3 PDE10A PDE2A PDE4D PDE6D PDE9A PDGFC PDGFRL PDIA6 PDZD2 PEMT PEX3 PEX5L PFDN4 PGBD5 PGD PGLS PGLYRP1 PHACTR1 PHACTR4 PHB2 PHF14 PHF21B PHF23 PHIP PHLDB1 PHYHIP PIAS1 PIGG PIGM PIK3C2B PIK3R1 PISD PITPNC1 PITPNM3 PKNOX1 PKNOX2 PKP4 PLAG1 PLCB1 PLCB4 PLCL1 PLEKHA6 PLEKHG1 PLK1 PLK2 PLPP6 PLPPR4 PLXDC1 PLXDC2 PLXNA1 PLXNA2 PLXNA4 PMEPA1 PMS2 PNMA2 PNO1 PODXL2 POLN POLR3D POU2F1 POU2F2 POU3F1 POU3F2 POU3F3 POU3F4 POU5F1 POU6F1 POU6F2 PPARA PPARG PPCS PPFIA2 PPFIBP1 PPHLN1 PPM1B PPM1L PPP1R13B PPP1R16B PPP1R3E PPP1R9B PPP2R2B PPP2R2C PPP3CA PPP4R3A PPP5C PPP6C PRDM1 PRDM2 PRDM8 PREPL PRICKLE1 PRICKLE2 PRICKLE4 PRKACB PRKAG2 PRKAR1B PRKCA PRKCB PRKCE PRMT8 PROX1 PRP4K PRPH2 PRR13 PRR14L PRR16 PRRX1 PSIP1 PSMB2 PSMC3 PSMD6 PSME4 PSMG2 PTBP3 PTCD2 PTCH1 PTEN PTGR3 PTK2 PTK2B PTP4A2 PTPN1 PTPRA PTPRD PTPRG PTPRO PTPRS PTRHD1 PTS PUM3 R3HDM1 R3HDM2 RAB11FIP3 RAB12 RAB3C RAB4A RAB6A RABGAP1 RABGAP1L RAD54L2 RALA RALBP1 RALGDS RANBP10 RAP2A RAPGEF5 RAPH1 RARA RARB RASAL2 RASD1 RASGRF2 RASL11B RASSF1 RBFOX1 RBM15 RBM15B RBM22 RBM24 RBM39 RBM5 RBMS1 RBP5 RBPJ RBX1 RC3H2 RCAN2 RCBTB2 RCC1 REEP5 REL RELA RELB REN RERE RERG RFC5 RFTN1 RFX2 RFX3 RFX4 RFX5 RGL1 RGP1 RGS12 RGS4 RGS6 RGS7 RHEB RHEBL1 RHOB RHOBTB3 RHOT1 RHOXF1 RIC8A RILPL1 RILPL2 RIMBP2 RIMKLB RIMOC1 RIMS3 RITA1 RNASEH2C RNASEL RND1 RNF14 RNF207 RNF216 RNF26 RNF4 RNF44 RNF6 ROBO3 ROCK2 ROPN1L RORA RORB RPF1 RPH3A RPL19 RPL22 RPL29 RPL37 RPL38 RPS10-NUDT3 RPS14 RPS6KA5 RPSA RPTOR RREB1 RRM2B RRP8 RSBN1 RSPH9 RSPO2 RSRC2 RSRP1 RTCB RTKN2 RTN4 RTN4RL1 RTN4RL2 RUNX1 RUNX2 RXRA RXRB RXRG SAFB SAFB2 SAMD4A SAMD4B SARAF SARDH SAXO2 SBNO1 SCAF8 SCAI SCAND1 SCARA3 SCARB1 SCD5 SCG2 SCG5 SCN3A SCN8A SCRT1 SDC3 SDCBP2 SDHAF3 SDHC SDK2 SEC14L1 SEC14L2 SEC14L5 SEC61G SEMA3B SEMA4C SEMA7A SERINC5 SERP2 SERPINI1 SERTAD2 SESN2 SESN3 SETBP1 SETD5 SEZ6 SEZ6L SFPQ SFR1 SFSWAP SFXN1 SFXN5 SGK1 SGPP2 SGTA SH2B3 SH2D5 SH3BP5 SH3GL2 SH3RF3 SHC4 SHISA2 SHISA9 SHOX SHPRH SIAE SIAH2 SIK2 SIL1 SIPA1L2 SIRT5 SKI SLC12A2 SLC12A5 SLC16A11 SLC16A13 SLC16A6 SLC17A7 SLC22A23 SLC24A2 SLC25A12 SLC25A16 SLC25A25 SLC25A38 SLC25A40 SLC25A44 SLC25A48 SLC26A4 SLC26A8 SLC29A3 SLC2A3 SLC35A4 SLC35B1 SLC35C1 SLC35F3 SLC35H1 SLC38A10 SLC39A10 SLC3A2 SLC43A1 SLC4A10 SLC6A6 SLC7A8 SLC8A1 SLC8A3 SLC9A8 SLCO3A1 SLIT1 SLIT3 SLX4IP SMAD2 SMAD3 SMAD4 SMAD7 SMARCA2 SMARCC1 SMG6 SMG7 SMIM12 SMPD3 SNAI2 SNAP25 SNAPC1 SNCB SND1 SNRNP35 SNRNP40 SNTB2 SNX10 SNX7 SOBP SOCS4 SOCS5 SORBS1 SORBS2 SORCS2 SORCS3 SORT1 SOX10 SOX13 SOX15 SOX4 SOX8 SOX9 SP1 SP2 SP3 SP4 SP7 SP8 SPA17 SPATA6L SPATS2L SPCS2 SPDEF SPG7 SPI1 SPIB SPIC SPIRE1 SPOCK1 SPOP SPRED1 SPRED2 SPRY2 SPTB SPTBN1 SPTY2D1 SRA1 SRCIN1 SRD5A1 SREBF1 SREBF2 SRF SRGAP3 SRPK1 SRPK2 SRRD SRRM4 SRSF3 SSBP2 SSBP3 SSH1 SSR3 SSX2IP ST3GAL1 ST3GAL4 ST3GAL5 ST6GAL1 ST6GAL2 ST8SIA1 ST8SIA5 STARD4 STAT1 STAT2 STAT3 STIM1 STIM2 STK10 STK24 STK35 STMN1 STMN4 STON2 STOX2 STRBP STT3A STXBP1 STXBP4 STXBP5 STXBP5L STXBP6 SUB1 SUFU SUGP1 SULF2 SULT4A1 SUN2 SUSD4 SV2B SVBP SYBU SYN2 SYN3 SYNJ1 SYNPO SYT1 SYT13 SYT14 SZT2 TADA2B TAF11 TAF5L TAMM41 TANGO6 TARBP1 TARBP2 TATDN1 TBC1D14 TBC1D7 TBCC TBCCD1 TBL1XR1 TBX1 TBX19 TCEANC2 TCF12 TCF3 TCF4 TCF7L1 TCF7L2 TCHP TCOF1 TDP1 TDRD9 TEAD1 TEAD2 TEAD4 TEF TENM2 TENM4 TERF2 TFAP2E TFAP4 TFCP2 TFDP1 TFE3 TFEB TFEC TFIP11 TG TGIF1 TGS1 THAP1 THAP11 THNSL1 THOP1 THPO THRB THTPA THUMPD3 THY1 TIAM1 TIMM10 TIMM22 TINAGL1 TIPARP TIPE1 TIPIN TIPRL TLE6 TLN2 TMCC1 TMED2 TMEM115 TMEM132D TMEM132E TMEM158 TMEM161A TMEM178A TMEM178B TMEM184B TMEM184C TMEM196 TMEM218 TMEM234 TMEM33 TMEM43 TMEM50A TMEM59 TMEM63B TMEM68 TMEM88 TMEM8B TMOD2 TMTC3 TMX1 TMX4 TNKS TNPO1 TNRC18 TNRC6A TNRC6B TOLLIP TOM1L1 TOMM40L TOMM7 TOR3A TOX TP53 TP53BP1 TP53I11 TP63 TP73 TPBG TPP1 TPP2 TPRA1 TPST1 TPST2 TRAPPC1 TRAPPC12 TRAPPC6B TRAPPC9 TRIB2 TRIB3 TRIM24 TRIM35 TRIM41 TRIM44 TRIM45 TRIM67 TRIM9 TRIO TRMT1 TRMT6 TRNP1 TRPC4 TRPM8 TRUB1 TSC22D1 TSC22D4 TSEN34 TSG101 TSHZ1 TSHZ3 TSNAXIP1 TSPAN14 TSPAN9 TTC1 TTC14 TTC7A TTF2 TTYH2 TUB TUBA1A TUBA1B TUBB2A TWIST1 TXN2 TYW5 UBA5 UBASH3B UBB UBC UBE2D2 UBE2H UBE2L6 UBE2QL1 UBL7 UBLCP1 UBN1 UBR4 UBR5 UCHL1 UCHL5 ULBP2 ULK1 UNC13B UNC5A UNC5D UNC80 UQCR10 URB2 USF1 USF2 USP12 USP2 USP39 USP42 USP7 VAC14 VAV2 VAX1 VAX2 VCL VDAC2 VDR VEGFA VGLL4 VIPAS39 VLDLR VPS35 VPS4A VSNL1 VSTM2A VSX1 VSX2 WASF3 WDFY1 WDHD1 WDR11 WDR47 WNT5A WWC1 WWP1 XBP1 XKR4 XRRA1 YEATS2 YIPF1 YJU2B YPEL1 YPEL4 YTHDC2 YWHAG YWHAH YWHAZ YY1 ZBED3 ZBTB1 ZBTB16 ZBTB18 ZBTB24 ZBTB25 ZBTB26 ZBTB33 ZBTB38 ZBTB6 ZBTB7A ZBTB7B ZBTB7C ZC3H8 ZCCHC14 ZCCHC17 ZCCHC8 ZCRB1 ZDHHC17 ZDHHC22 ZEB1 ZEB2 ZFP36L1 ZFP62 ZFYVE28 ZIC1 ZIM2 ZMAT4 ZMAT5 ZMIZ1 ZMIZ2 ZMYND12 ZMYND8 ZNF143 ZNF184 ZNF24 ZNF263 ZNF277 ZNF282 ZNF318 ZNF354C ZNF384 ZNF385B ZNF385D ZNF391 ZNF496 ZNF608 ZNF691 ZNF703 ZNF706 ZNF721 ZNF740 ZNHIT6 ZNRF2 ZSCAN20 ZYX
Column: pcbi.1010287.s008.xlsx-In-Unnamed_0

Paper: PMC9333448 (part 1 of 2)
